Paper: PMC7943941
Gene lists read by software from the paper's tables and supplementary files (Rummagene). Names were converted to human gene symbols, whatever the organism studied; row order is not kept.

Column: fimmu-12-630988.nxml--Human_Ortholog_Gene_Symbol
Caption: checkpoint molecules, BTLA, PD-L2, and LAG3, were significantly upregulated in FP tumors (Figure 9, **Table 3**)  Differential expression of immune checkpoint molecules in FPPD-L2BTLALAG-3CTLA-4B7-H3PD-L1TIM-3B7-H7PD-1CD28HVISTAB7-H4
Genes (12): BTLA, CD274, CD276, CTLA4, HAVCR2, HHLA2, LAG3, PDCD1, PDCD1LG2, TMIGD2, VSIR, VTCN1

Column: fimmu-12-630988.nxml--Immune_checkpoint_molecule
Genes (9): BTLA, CD274, CD276, CTLA4, HHLA2, PDCD1LG2, TMIGD2, VSIR, VTCN1

Column: Table_4.xlsx-Sheet1-Supplementary_Table_4_Immune_checkpoint_molecules_assessed
Caption: including both established and emerging targets, as reviewed in (38, 39) and summarized in **Supplementary Table 4**  Immune checkpoint molecules assessed  Click here for additional data file
Genes (13): BTLA, CD274, CD276, CTLA4, HAVCR2, HHLA2, LAG3, PDCD1, PDCD1LG2, TIGIT, TMIGD2, VSIR, VTCN1

Column: Table_4.xlsx-Sheet1-Unnamed_1
Caption: including both established and emerging targets, as reviewed in (38, 39) and summarized in **Supplementary Table 4**  Immune checkpoint molecules assessed  Click here for additional data file
Genes (10): BTLA, CD274, CD276, CTLA4, HHLA2, PDCD1LG2, TIGIT, TMIGD2, VSIR, VTCN1

Column: Table_5.xlsx-Sheet1-Supplementary_Table_5_Comparison_to_previously_identified_top_differentially_expressed_genes_in_FP_from_Duffy_et_al
Caption: transcripts in their analysis of which 12 were annotated to a matching human ortholog. **Supplementary Table 5**  Comparison to previously identified top differentially expressed genes in FP from Duffy et al. (2018) Communications Biology (main article reference 35)  Click here for additional data file
Genes (12): CPXM1, F10, FNDC1, KRT7, LRP4, LRRC15, NCAN, NES, NTN3, PITX2, S1PR3, WNT5A

Column: Table_5.xlsx-Sheet1-Unnamed_4
Genes (10): F10, FNDC1, LRP4, LRRC15, NCAN, NES, NTN3, PITX2, S1PR3, WNT5A

Column: Table_5.xlsx-Sheet1-Unnamed_5
Genes (12): CPXM1, F10, FNDC1, KRT7, LRP4, LRRC15, NCAN, NES, NTN1, PITX2, S1PR3, WNT5A
